Paper: PMC12317982
Gene lists read by software from the paper's tables and supplementary files (Rummagene). Names were converted to human gene symbols, whatever the organism studied; row order is not kept.

Column: 41467_2025_62109_MOESM3_ESM.xlsx-enriched-PG_Genes
Genes (488): A2M, ABHD10, ABHD12, ACTL6A, ADAM10, ADAM15, ADPGK, AGPAT1, AK1, ALG3, ALG6, ALOX12B, ANP32B, ANXA1, ANXA5, APMAP, APOD, ARB2A, ARF4, ARG1, ARMC6, ARMC8, ARV1, ASAH1, ASPH, ATAD3B, ATF6, ATP1B3, ATP5F1B, ATP6AP1, ATP6AP2, ATP6V0A1, AUP1, AZGP1, B3GALT6, B3GAT3, B4GALT1, B4GALT7, B4GAT1, BAG6, BCAP31, BLMH, BPIFA1, BSCL2, C18orf54, C1GALT1C1, CABIN1, CALML3, CALML5, CALR, CANX, CAT, CCDC124, CCDC134, CCDC47, CCPG1, CDH11, CDH6, CDSN, CEP95, CEPT1, CHID1, CHPF, CHST14, CISD2, CKAP4, CLGN, CLN5, CLPTM1, CLPTM1L, CLSTN1, CLU, CNNM3, CNPY2, COCH, COL18A1, COLEC10, CPA4, CPD, CPE, CPLANE2, CRTAP, CSTA, CTSD, CTU1, CUTA, CWC25, CYB5D2, CYB5R3, DAD1, DCAKD, DDOST, DDR2, DDX27, DERL1, DHCR24, DHCR7, DHX30, DIPK1B, DIPK2A, DNAJB11, DNAJC1, DNAJC16, DNAJC3, DNM1, DPY19L1, DPY19L4, DSC3, DSG1, EBP, ECM1, EDEM3, EHBP1L1, EI24, EMC10, EMC3, EMC4, EMC6, EMC7, EPHA2, ERG28, ERLEC1, ERLIN1, ERLIN2, ERO1B, ERP29, ERP44, EXT2, F2, F5, FABP5, FAM133B, FAM234B, FAM32A, FAM3A, FAM3C, FAM53C, FAM8A1, FBXO6, FHL3, FKBP10, FKBP14, FKBP2, FLG, FN1, FRG1, FRYL, FSAF1, FUCA1, FUCA2, GAA, GALNS, GALNT12, GALNT14, GALNT2, GALNT7, GANAB, GBA1, GCC2, GDE1, GEMIN7, GET3, GET4, GGH, GLA, GLB1, GLB1L2, GLT8D1, GPAA1, GPC4, GPC6, GPX8, GSDMA, GTPBP3, GUSB, GYG1, H1-10, H4C1, HACD3, HAL, HBA1, HEXA, HEXB, HIBADH, HIC2, HIRA, HLA-A, HLA-C, HLA-DQB1, HLA-DRB1, HLA-E, HM13, HS2ST1, HSP90B1, HSPA13, HSPA5, HSPA6, HSPB1, HYOU1, ICMT, IGF2R, IKBIP, IL17RA, IMPDH2, ITGB1, ITIH2, ITM2B, ITM2C, JUP, KANSL1, KATNBL1, KIAA2013, KRT14, KRT15, KRT16, KRT17, KRT23, KRT3, KRT31, KRT4, KRT6A, KRT6B, KRT6C, KRT77, KRT78, KRT80, LACRT, LAMB1, LAMC1, LAMP1, LAMP2, LGALS7, LIPA, LMAN1, LMAN2, LMAN2L, LMF2, LNPEP, LPCAT3, LRRC7, LSM4, LYAR, MACROH2A1, MAGT1, MAN1A1, MAN2A1, MAN2B1, MANF, MCL1, MED20, MED21, MED7, MESD, MFGE8, MFHAS1, MGAT1, MGST1, MLEC, MMGT1, MOGS, MOXD1, MRPL13, MRPL34, MRPL58, MRPS28, MT-CO2, MTDH, MTF1, MYDGF, NAGA, NAGLU, NARS2, NAT10, NAXE, NCLN, NCOA7, NCSTN, NEU1, NFKBIL1, NHLRC3, NIFK, NOL7, NOMO1, NOP16, NPAT, NRP1, NSA2, NSDHL, NUP210, OGG1, OS9, P3H1, P3H3, P3H4, P4HA1, PACC1, PCK2, PCYOX1, PCYOX1L, PDIA4, PDIA5, PGAP1, PGAP4, PGRMC2, PHB1, PHB2, PIGG, PIGK, PIGO, PIGR, PIGS, PIGT, PIGU, PKP1, PLD3, PMM2, POF1B, POGLUT1, POLE3, POLR1F, POLR3GL, POMT1, PON2, PPIB, PPIC, PRAF2, PRCP, PRDX4, PREB, PRKCSH, PRXL2A, PSAP, PSMB1, PTGFRN, PTRH2, QPCT, QPCTL, QSOX2, RAB11FIP5, RAD23B, RBM28, RBM42, RBM8A, RCE1, RCL1, RDH11, REEP4, RFT1, RHBDD2, RHOT2, RIF1, RPL10A, RPL22, RPL22L1, RPL23A, RPL31, RPL36, RPN1, RPN2, RPS13, RPS16, RPS18, RPS20, RPS25, RPS27A, RPS28, RPS29, S100A14, S100A16, S100A8, S100A9, SAR1A, SCAP, SCARB1, SCPEP1, SDCBP, SDF2L1, SEC11A, SEC61A1, SEC61B, SEC61G, SEC63, SEL1L, SELENOF, SELENON, SELENOT, SERPINA12, SERPINB12, SERPINB3, SERPINB4, SERPINC1, SERPINF1, SGPL1, SGTA, SGTB, SIGMAR1, SIL1, SLC1A5, SLC25A3, SLC25A5, SLC25A6, SLC2A1, SLC3A2, SMAD3, SMPD4, SNIP1, SNRPE, SNX24, SOAT1, SPCS3, SSR1, SSR4, ST13, STC2, STT3A, STT3B, SUB1, SUGT1, SUMF2, SUN1, SUN2, SURF4, TAF3, TAF9B, TCOF1, TECR, TFPT, TFRC, TGM3, THEM6, TIMP3, TM9SF2, TM9SF4, TMCO1, TMED10, TMED5, TMED9, TMEM106B, TMEM131, TMEM161A, TMEM167A, TMEM259, TMEM33, TMEM38B, TMEM39A, TMEM43, TMEM59, TMEM97, TMPPE, TMTC3, TMX1, TMX2, TMX3, TMX4, TOMM22, TOP1MT, TOR1A, TOR1AIP1, TOR1AIP2, TRABD, TRAM1, TTC12, TTC13, TTC17, TXNDC15, TXNDC16, UBL4A, UBQLN1, UBQLN2, UGGT1, UGT8, UTP3, VKORC1L1, VMA21, VTN, WASHC3, WDR89, WLS, XBP1, XXYLT1, XYLT2, ZBTB2, ZG16B, ZNF292, ZNF316, ZNF525, ZNF584, ZNF595

Column: 41467_2025_62109_MOESM3_ESM.xlsx-depleted-PG_Genes
Genes (535): AAMDC, AAMP, AAR2, AASDHPPT, ABCC4, ABCD3, ACIN1, ACLY, ACOT13, ACP1, AGO1, AHCYL2, AHSG, AKR1A1, ALKBH5, ANKFY1, ANKRD28, ANKRD54, ANXA2, AP3D1, API5, APIP, ARAP1, ARFGAP2, ARFGEF2, ARHGAP17, ARHGAP35, ARHGEF10, ARIH1, ARIH2, ARNT, ASTE1, ATE1, ATF4, ATF7, ATG16L1, ATOX1, ATPAF2, ATXN7L2, AVEN, BAG4, BAZ2A, BCKDK, BCLAF1, BID, BIRC2, BLOC1S4, BOD1, BOLA2, BRF2, BUB3, C12orf57, C19orf25, C8orf82, CACYBP, CAMK2G, CAMSAP3, CAND2, CAST, CAVIN1, CBLL1, CBX1, CBX3, CCDC97, CCNK, CCS, CCSER2, CDC34, CDC37, CDC73, CDK12, CDK13, CENPM, CEP170, CEP76, CFDP1, CHEK2, CHMP2B, CHORDC1, CHRAC1, CHURC1, CIAO1, CLIP1, CMBL, CMIP, CNBP, COG2, COG6, COPG2, COPS4, COPS8, CRYZL1, CSTF1, CSTF3, CTC1, CTSB, CTSL, CYRIB, DBR1, DCHS2, DCTPP1, DDA1, DDRGK1, DDX6, DENND4B, DGKA, DNAJC8, DSTN, DTNBP1, DUSP14, DVL2, DYNC1H1, DYNLL1, DYNLL2, DYNLT1, EGFL7, EIF2AK1, EIF3D, EIF3G, EIF4B, EIF5A, EML1, ENOPH1, EPB41L3, EPS8, ERH, ESD, EWSR1, EXOC3, EXOC8, EXOSC1, FAHD1, FAM110A, FAM124A, FASN, FBLIM1, FHL1, FHL2, FLII, FNBP1L, FNBP4, FOXP1, FOXP2, FOXP4, FPGT, FRA10AC1, FSD1, FZR1, GAMT, GAPDH, GAPVD1, GATAD2B, GDF11, GIT2, GLRX3, GNB1, GNB1L, GNL3, GORASP2, GPATCH8, GPRASP2, GRN, GSPT1, GSPT2, GSTM3, GTF2I, GTSF1, HABP4, HACE1, HACL2, HAGH, HAT1, HAUS7, HDAC1, HDAC9, HDGFL2, HECA, HEXIM2, HIBCH, HIP1, HIRIP3, HMCES, HMGB1, HNRNPA3, HNRNPDL, HNRNPK, HNRNPLL, HOXA11, HOXB6, HSBP1, HYCC1, IDI1, IKBKG, INPP4A, INPP5B, INTS14, IPO5, IQGAP3, IRF2BP1, IRF2BP2, IRF2BPL, ITSN1, JADE3, JPT2, JUND, KATNAL1, KBTBD6, KCTD9, KDM4A, KDM5C, KIF13A, KIF15, KIF2C, KIFBP, KLHDC3, KLHL24, KLHL25, KPRP, LANCL2, LASP1, LIMD1, LIMS1, LINS1, LNX2, LRCH3, LRCH4, LSM1, LSM7, LYPLA2, LZTFL1, MAF1, MAML1, MAN2C1, MAP3K7, MAPK3, MAPRE2, MARCKSL1, MBNL1, MCM6, MCMBP, MCRIP2, MDK, MED29, MELK, METTL16, METTL17, METTL2A, MID1, MID1IP1, MIF, MNAT1, MOCS2, MORC2, MOSPD1, MPRIP, MRNIP, MRPL17, MRPL51, MRTO4, MTARC1, MTFR1, MTFR1L, MTMR3, MVB12A, NARF, NASP, NBEAL1, NDRG3, NDUFA5, NEDD8, NEK6, NEK9, NELFCD, NFS1, NFX1, NFXL1, NHEJ1, NHSL3, NKTR, NMD3, NPM1, NT5C2, NTHL1, NUDCD2, OCRL, OGA, OSBP, PAAF1, PAPOLA, PARN, PARP1, PAX6, PCBP1, PCBP2, PCGF3, PCIF1, PCNP, PDCD2L, PDCD4, PDCD6IP, PDLIM1, PDLIM3, PEA15, PFDN4, PHAF1, PHF14, PHF5A, PIN1, PJA1, PKN1, PLAA, PLAT, PLCG1, PLG, PLIN3, PLS1, PML, PMPCB, PNN, POLD1, POLDIP3, POLR1D, POLR2I, POLR3K, PPIA, PPIG, PPP2CB, PPP4R2, PRC1, PRDX1, PRICKLE3, PRKAR1A, PRKAR2B, PRKD3, PRMT1, PRPF19, PRPF4, PRPF40A, PSKH1, PSMD10, PSMD6, PSMD8, PSME2, PTGES3, PTRHD1, RAB5B, RABEP1, RAD23A, RAI2, RAPGEF2, RASSF8, RAVER1, RAVER2, RBCK1, RBM12, RBM25, RBM27, RBM33, RBM4, RCBTB1, RCC2, RCN1, RCN2, RFK, RHOA, RMC1, RMND5A, RNASEH2C, RNF113A, RNF126, RNF14, RNF187, RNF20, RNF25, RNF34, RNF40, RNF41, RNF7, RNH1, ROCK2, RPA1, RPA2, RPA3, RPIA, RPL10, RPP25L, RPRD1B, RPS11, RPS6KB1, RUBCNL, RUFY1, RXRB, S100A10, SAMD4A, SAMD4B, SAMHD1, SAP18, SAP30BP, SAPCD2, SATB1, SCMH1, SCML2, SENP2, SENP3, SEPTIN6, SET, SF3A1, SF3A3, SFSWAP, SH3GLB2, SH3RF1, SHTN1, SIKE1, SIRT5, SIX4, SLC7A1, SMAD5, SMAP2, SMS, SMURF2, SNRNP27, SNRPC, SNRPF, SNX27, SOD1, SON, SPAG7, SPRR2E, SPRTN, SRP19, SRP9, SRRT, SSNA1, STAM, STAMBP, STAT5B, STK11IP, STRAP, SUMO2, SYAP1, TAOK1, TBC1D10B, TBC1D13, TBC1D23, TBCA, TBX3, TCEA1, TCEAL1, TCERG1, TCF19, TCF25, TEDC2, TERF2IP, THOC3, TIMM8B, TIPIN, TJAP1, TLE3, TLE4, TLN1, TMOD3, TNS3, TONSL, TP53, TPX2, TRAF6, TRAPPC13, TRAPPC3, TRIM28, TRIM32, TRIP10, TRIP6, TRMT112, TRO, TRPT1, TSEN15, TSEN2, TSEN34, TSLIG2, TSR2, TSTD2, TTC33, TTC38, TTC9C, TUBA1C, TUBD1, TXLNG, TXN, TXNL1, TYW3, UBASH3B, UBE2A, UBE2L3, UBR7, UHRF1, USP24, USP33, USP8, UVSSA, VAC14, VBP1, VPS26B, WAC, WDFY1, WDR45, WDR53, WDR59, WDR82, WIPI2, YBX3, YOD1, YWHAB, YWHAE, YWHAG, YWHAH, YWHAQ, YWHAZ, ZC3H14, ZC3H4, ZC4H2, ZCCHC17, ZCCHC2, ZCCHC7, ZER1, ZFP91, ZFYVE9, ZIC2, ZMYM3, ZMYM6, ZNF226, ZNF451, ZNF512B, ZNFX1, ZWINT, ZYX

Column: 41467_2025_62109_MOESM4_ESM.xlsx-Sheet1-Gene_name
Genes (375): ABCB7, ABCC4, ABCD1, ABCD3, ABCG2, ABHD12, ABHD16A, ACAA2, ACBD5, ACP2, ACSL4, ADAM10, ADCY9, AGPAT1, AGPAT5, AK2, ALG1, ALG10, ALG11, ALG2, ALG3, ANKH, ANO6, APMAP, APOC3, ARMC10, ASPH, ATF6B, ATL3, ATP11A, ATP13A1, ATP13A3, ATP1A1, ATP2A2, ATP2B1, ATP2B4, ATP2C1, ATP5MK, ATP6V0A1, ATP6V0C, ATP6V0D1, ATP7A, AXL, BCAP29, BCAP31, BCL2L13, BCS1L, BET1L, BNIP1, BPNT2, C2CD2, C2CD2L, CAT, CCDC47, CCDC51, CCDC90B, CD276, CD47, CD58, CD9, CDC50A, CERS2, CHPF2, CHPT1, CIP2A, CLCC1, CLCN3, CLPTM1L, CNNM3, CNNM4, COX14, COX15, COX20, CP, CRELD1, CSF2RA, CTDNEP1, CTSA, CTSZ, CXADR, CXCR4, CYB5A, CYCS, DAD1, DDOST, DDX47, DERL1, DERL2, DHCR24, DHODH, DHRS2, DHRS7B, DHX9, DIABLO, DNAJB14, DNAJC16, DNAJC19, DNAJC25, DPM3, DSG2, EBP, EGFR, EIF2AK3, EIF4G1, EMC1, EMC2, ENTREP3, EPDR1, ERGIC2, ERGIC3, ERMP1, FAABTP, FADS1, FADS2, FAM3C, FAM8A1, FAT1, FDFT1, FKBP8, FLVCR1, FNDC3B, FOXRED1, FZD1, FZD2, FZD4, FZD6, FZD7, GDE1, GGH, GLB1, GLT8D1, GNS, GOLGA5, GPAA1, GPAT4, GPHRA, GPHRB, GPR108, H1-10, H4C1, HACD3, HFE, HM13, HNRNPA0, HNRNPAB, HNRNPDL, HSD17B12, ICMT, IFI30, IGF1R, IGF2R, IMMP2L, IMMT, INPP5D, ITGA3, ITGA5, ITGAV, ITPR1, ITPR3, JAGN1, KIAA0319L, KIRREL1, KRT18, L1CAM, LAMB3, LAMP1, LAMTOR1, LDLR, LEMD2, LEPROT, LMAN2L, LMNB1, LMTK2, LNPEP, LPCAT2, LRRC8E, LTBR, M6PR, MAL2, MAN1B1, MAN2A1, MARCHF6, MBTPS1, MCL1, MDFIC, MFF, MICA, MICOS13, MIMS1, MLEC, MMP15, MOSPD1, MPZL1, MRPL9, MRPS23, MRPS9, MT-ND3, MT-ND5, MTCH2, MTNAP1, MTX1, MYADM, MYORG, NAXE, NCLN, NDUFB11, NDUFB3, NDUFB8, NDUFC2-KCTD14, NME4, NSF, NUS1, ODR4, OMA1, OSTM1, OXA1L, P2RX4, PCDH17, PEX11B, PEX13, PEX16, PGAM5, PGRMC1, PGRMC2, PIEZO1, PIGG, PIGK, PIGO, PIGT, PIGU, PLLP, PLP2, PLPP2, PLSCR1, PLSCR3, PLXNA2, PLXND1, PNPLA6, PNPLA8, POR, PTGFRN, PTPN1, PYCR1, QPRT, RABAC1, RDH11, REEP5, RER1, RFT1, RHOT1, ROBO1, RPL35, RPN1, RPN2, RRP12, RUSF1, SARAF, SARNP, SCAMP1, SCAMP2, SCAMP3, SCARB2, SCPEP1, SDF4, SEC11A, SEC22B, SEC61A1, SEC63, SFT2D2, SGPL1, SHISA5, SLC11A2, SLC17A5, SLC1A3, SLC1A5, SLC25A28, SLC25A29, SLC25A32, SLC25A33, SLC27A4, SLC30A1, SLC30A9, SLC31A1, SLC33A1, SLC35F2, SLC38A1, SLC38A10, SLC38A5, SLC39A11, SLC39A14, SLC39A7, SLC3A2, SLC43A3, SLC44A1, SLC44A2, SLC49A4, SLC4A2, SLC6A6, SLC7A1, SLC7A2, SLC9A7, SLMAP, SOAT1, SPCS2, SPG7, SPTLC2, SRPRB, STEAP4, STIM1, STT3A, STX12, STX17, STX3, STX7, SUMF2, SUN1, SUN2, SURF1, SURF4, SYT1, TCIRG1, TEX10, TGFBR1, TIMM17B, TIMM22, TM4SF1, TM7SF3, TM9SF3, TM9SF4, TMBIM6, TMCO1, TMED1, TMED2, TMED9, TMEM11, TMEM126A, TMEM126B, TMEM131, TMEM161A, TMEM177, TMEM192, TMEM209, TMEM214, TMEM237, TMEM41A, TMEM50B, TMEM62, TMEM63B, TMEM65, TMEM97, TMX1, TOR1AIP1, TREX1, TSPAN13, TSPAN6, TTR, TXNDC15, UBXN8, UQCC3, USP19, UXS1, VAMP3, VAMP8, VAPA, VAPB, VDAC3, VKORC1, VMA12, WDR11, XXYLT1, XYLT2, YIPF3, ZDHHC6, ZFPL1, ZMPSTE24
